Source: Rummagene, which extracts columns of genes from supplementary tables. Genes are given as human symbols even where the study used another organism, and not in the table's order.

Genes (16): ZEB2, HK3, AK4, LEPR, XPO1, GAPDH, FGFR4, OR2B2, UNC5A, POLE2, MGAT2, WNT8A, FAH, VAMP1, MED17, WBP11
Column: Table_2.docx-0-Input
Caption: Click here for additional data file

Genes (26): PSMD4, LPAR6, GPAA1, CDIPT, GYPA, FAH, OR11H4, CLK1, NCKAP1, XPO1, PARP2, CYC1, PRKCE, PMS2, OPLAH, LEPR, MED17, POLE2, EXOSC4, AK4, CCND3, RB1, SEMA6C, STT3B, ACVR2A, PRPS1L1
Column: Table_3.docx-0-Input
Caption: Click here for additional data file

Paper: PMC8818867
